Gene lists read by software from the paper's tables and supplementary files (Rummagene). Names were converted to human gene symbols, whatever the organism studied; row order is not kept.

Genes (10): MARCHF1 GHR PGR CTNNB1 NEDD4 GDF9 KITLG INHA ZFHX3 POU1F1
Column: aab-64-375.nxml--Gene
Caption: Population genetic parameters of the significantly associations loci in Nubian goatPOU1F1INHAKITLGMARCHF1GDF9NEDD4PGRKISS-1ATBF1GHRCTNNB1

Paper: PMC8461558
